Paper: PMC5931111
Source: Rummagene, which extracts columns of genes from supplementary tables. Genes are given as human symbols even where the study used another organism, and not in the table's order.

Column: 41416_2018_38_MOESM1_ESM.docx-3-Unnamed_0
Caption: The clinicopathological parameters for the Nottingham and METABRIC series are summarised in (Supplementary Table **1**)  Supplementary tables and figures
Genes (19): SLC7A8 SLC38A3 SLC38A1 SLC6A19 ITGB1 ATF4 SLC7A9 SLC7A7 SLC7A5 SLC38A8 SLC38A7 SLC1A5 VEGFB SLC7A11 SLC38A5 MYC SLC38A2 GLS SLC7A6
